Source: Rummagene, which extracts columns of genes from supplementary tables. Genes are given as human symbols even where the study used another organism, and not in the table's order.

Genes (11): CNR1, DLG4, FKBP5, GRM2, GRM3, GRM5, GRM7, NR3C1, NR3C2, SHANK3, SLC1A3
Column: v1.xml-Table_2-Primer

Paper: PMC7655719
